Paper: PMC8203220
Source: Rummagene, which extracts columns of genes from supplementary tables. Genes are given as human symbols even where the study used another organism, and not in the table's order.

Column: jad-81-jad201565.nxml--Protein
Caption: additional proteins to be significantly increased in MCI/AD compared with MCI (q < 0.05, **Table 3**)  Differentially expressed cerebrospinal fluid proteins, in addition to MMP-10Beta-NGFCDCP1CSF-1FGF-5HGFLIF-RPD-L1SCFSIRT2TWEAKVEGFAADACCL4CCL19CCL23CD5CD6CD8ACD40CD244CX3CL1CXCL1CXCL6CXCL10CXCL11DNERFGF-19Flt3LIL8IL-10RBIL-12BMCP-2TGF-alphaTNFRSF9TNFSF14TRAILuPA
Genes (34): ADA, CCL19, CCL23, CCL4, CCL8, CD244, CD274, CD40, CD5, CD6, CD8A, CDCP1, CSF1, CX3CL1, CXCL1, CXCL10, CXCL11, CXCL6, CXCL8, DNER, FGF19, HGF, IL10RB, IL12B, KITLG, LIFR, NGF, SIRT2, TGFA, TNFRSF9, TNFSF10, TNFSF12, TNFSF14, VEGFA
